Paper: PMC11801220 (part 1 of 4)
Gene lists read by software from the paper's tables and supplementary files (Rummagene). Names were converted to human gene symbols, whatever the organism studied; row order is not kept.

Column: NIHMS2038999-supplement-06.xlsx-macaque_marker_genes-gene
Genes (2112): MYO1D CARMIL1 ADAM19 KIZ SORCS2 AKAP12 DOK6 SULF2 ADAMTS6 VOPP1 PDXK CYBA FRYL NRN1 TMTC1 MRTFB SACS NAV3 SERTAD2 ZNF618 SFMBT2 HCN1 REEP2 SCG5 DDX24 SCML4 IQCJ-SCHIP1 TMEM200A AAK1 HS6ST3 WSCD1 KHDRBS2 RBFOX1 MAST4 SLC25A23 PREX2 DPP10 GLRA2 EPS8 JAK1 CACNB3 PKNOX2 TRPC3 NFIB BASP1 C4orf50 PARD3B BMPER OSBPL3 CHGB TSHZ1 EPHA6 UNC13A CDKL5 GPR153 NINL SLC8A3 PRKX PLPP4 ANO6 COL18A1 PDS5B CEP250 SYNE1 MEGF9 BMS1 CLU KCNK13 GRM4 CACNG2 FADS2 UGGT2 SNAP25 SRRM4 PPP3CA CALB2 SHTN1 DCHS2 GRIA3 PAX2 DOCK9 CECR2 SPARCL1 GPC5 PPP2R2C CELF2 KCNC4 SPTAN1 SUSD1 FAM20C CHST9 CEP112 TRANK1 DNAJC18 LHFPL3 SLC35D4 PALMD FAR2 TTC7B FAM184B ADCY5 CASR COL27A1 SOX13 ISLR2 EPHB6 MSN GRIA1 AMMECR1 EIF2B3 NEK10 RGS17 LINGO2 CDH3 VWA3A PECAM1 PLD5 TMEM120B LRRN2 CHRM3 VWC2 VSTM4 PCNX1 COL19A1 PCDH9 SHANK2 LUZP1 TMEM255A CNTN4 RSPO3 FAM20A SDC2 KCNJ6 TMEM114 PLEKHG1 ADD1 TRPC4 TEK SLC24A4 CTBP2 CABYR ANKRD29 ITGA8 ADARB2 TGFB2 CDH13 TBL1XR1 PAPPA MYLIP RALGAPA2 C1QTNF4 PLEKHA7 CLVS1 GCNT4 CYRIA EPHA8 ARPP21 NPPC SLC22A3 TTLL11 ZFYVE9 ENSA TCF4 PCSK2 BRINP3 ACACA CAMK2N1 SERPINE2 RASSF5 PBX1 CHD6 PELI2 AUTS2 MARCKS COL5A2 CSMD3 FBXO2 TTC28 LPP LRGUK SEMA5A EML6 CASZ1 PALLD CDH8 ZNF609 DAAM2 SUPT3H ANKS1A CNIH3 FNBP1L ASCC1 DGKH ST6GALNAC5 SLC1A2 ZNF385D TRERF1 MBNL1 N4BP2L1 RFX4 CACNA2D2 SMOC1 CASD1 CCDC148 CPM DLGAP3 CHST8 MOSMO DOC2B GABRB1 LIX1 ZNF462 NKAIN1 ATG7 ATP2B2 CDH2 ASAP2 SPEF2 LGR4 TLN2 SCG3 RPS6KA3 PLCB1 NFIX TASOR2 TMEM117 DLGAP4 KCNK2 MAPK14 ACAP3 EHBP1 SIPA1L3 RGS20 SEMA5B SLC12A5 XYLT1 DLK1 CCDC60 LYRM4 ARHGEF6 NFIC CDC14A GRIN2D ANK3 BAZ2B UBASH3B ANKDD1A NEDD4L PACSIN2 SREBF2 STXBP5 MYOM1 ANOS1 ROBO2 CADPS2 ST6GAL2 TUB OPHN1 RETREG1 PPP1R14C PITPNC1 ATP2C1 ULK1 SUMF2 MMP17 ADAMTS16 RALYL SCAMP5 MYO1B CRIM1 ZNF804A PENK KLHL23 TRIM25 SLC25A25 MAML3 MBNL2 SEC24B LSAMP ESRRG CTNND2 SNPH APBA2 TSHZ3 SPAG1 UBE2O SGMS1 C1orf21 CAPS2 MAN1C1 NELL1 SOBP CHST1 ZBTB20 SORCS1 PLEKHA2 DOCK10 GAREM1 PMS1 USP20 SCG2 PRKCQ SLC17A5 GCGR CNTN6 NPTX1 RASGEF1B PTPRN HOXD3 IQSEC2 CRYBG3 PDE7B EPB41 KLHL29 CALD1 PTPN14 CPD CCDC30 SORBS2 CRACDL RPS6KA5 CACNA1E MKX ARMH4 NOS1AP CSPP1 PATJ CTXND1 PPFIBP1 SAMD5 ANGPT1 ST6GAL1 LINGO1 GOLIM4 NEBL MYT1 GBX1 RASAL2 SV2C PLPPR1 SPOCK1 KIF5C ESYT3 PCDH10 FRMD5 PKHD1L1 HECW1 NYAP2 FGF13 FRY RGS6 SMAD3 PCSK1 NRSN1 TMEM178A PTPRG GRIN2A DIPK2A LRRTM3 GRAMD1B RAPGEF5 PLCE1 SPOCK2 SCGN LRMDA ERGIC1 CCDC3 STAC2 CDK6 HCN4 ANTXR1 DACH1 ZFHX2 C2CD2 SERINC1 NKAIN2 DUSP10 PLCG1 MYRIP RIT2 SLC1A1 DSCAML1 WLS KCNB2 LYPD6 ELAPOR1 IGFBP7 BAIAP3 ARID3A SUGCT KIAA1671 BACH2 PKP4 PDE1C SLC27A4 ATE1 TNIK ALS2 ZSCAN18 EPS15 GPR158 OTOGL RGS12 GPT2 LRFN2 BMP7 ZNF704 COL25A1 GABRG3 SHISA8 ABCC8 SLC12A6 ABR NXNL2 CSGALNACT1 ASAP1 CPNE4 GALNT10 CDHR3 GRK3 PLB1 CDKAL1 SEMA4D LPGAT1 SIK2 ABLIM1 LAMA4 EBF1 SPTB CACHD1 SMPD3 THRB AKT3 ZDHHC22 CDC42BPA ADCY9 ROR2 CDS1 NAPEPLD PKP2 TPCN1 GRIN3A ENPP2 SYT12 LRRC3B COL4A2 PRDM8 PTGFRN NPY PTPRF GBE1 UNC13B GABRB3 CUL3 CDH12 MLLT3 OXR1 RAB27B NCOA1 GAP43 QTMAN LIMA1 TRIM24 ANKRD24 ZIC1 NTNG1 LARGE1 LDLRAD4 EPS8L2 NRCAM STARD9 ARHGAP10 PRKD1 TRIM71 PRKAG2 GLIS1 SLC25A26 PLXNC1 COL21A1 SLIT1 TRPS1 ZFYVE28 PLXNA4 QRICH2 VAV2 FUT9 KCNH1 HPSE2 CPE LCORL PTPRN2 EXOC2 NRXN1 ABTB2 SDK2 CNTN3 VEZT RTN1 DARS1 ANXA6 FGF12 PRUNE2 MAPK4 ADGRB1 RGMB NMNAT2 GPRIN3 ADGRL2 NCAM2 TNFRSF1B WSCD2 CFAP221 PAMR1 ANK2 PDE10A KCNK10 GABRB2 GPATCH8 GRIN2B FRMPD1 TMEM132B ITGAV NBAS SLC30A8 LHFPL2 SPECC1 PHACTR3 WWC2 PIP5K1B VWA5B1 PSG4 ROBO1 LRIG1 GPI TIAM1 EBF2 SCN1B DNAH8 PID1 ZMIZ1 NWD2 TEX15 KLHL1 AP2A1 GMDS CPNE2 CDH22 DENND2B PPARGC1B HMGB1 TANGO2 SPOCK3 AFDN LRP1B ZEB1 STON2 EFNA5 EYA4 ANKRD35 EFNB2 FAM163A KANK1 KIAA1549L FBXL2 DUSP22 FCHSD2 SLC17A6 GPM6A ADAMTSL3 MMP16 SLC35D1 SLITRK5 NR2F2 CD24 RGS9 MEIS1 NEFL PRR14L SNTG1 EPHB1 NDST3 C9 IGF1 LMO1 SLC4A10 STRIP2 CLIC5 ATP11C CDH4 TTC39C CHSY3 GRB14 SCUBE2 CERS6 GPC6 DAAM1 GAPDH ADGRL3 CLSTN2 C8orf34 VWCE WWOX GALNT17 LRRTM4 CACNA2D1 PAX8 CYRIB ATP8B2 KCNT1 NQO2 ZMAT4 PCBP3 SMCO4 PAK5 ADORA1 FHIT FLYWCH1 EBF3 PLXDC2 CD99 PGBD5 LMF1 CLTCL1 GHR ACTN2 ROR1 GRID2IP ADAMTS19 HUNK FILIP1L STOX1 ZNF521 SLC24A2 NMBR PTPRB MEIOB LRRC7 NGEF KIAA0513 MCF2L2 PAK1 TMEM38A NRG4 BCL11B HIVEP3 SYNDIG1 RSPO2 NCOR2 CDH20 FBN1 R3HDM1 ZFPM2 HS3ST4 PTPRO SYT7 MBP PDE4B DOCK4 SLC26A11 SOX5 FRRS1L CARS2 MAN2A1 QPRT LTBP4 BCL2 ENOX1 TLK1 MGAT5 GLCCI1 RNF144A NDRG3 SEZ6 PDE5A LAMA1 LIMK1 SEPTIN9 PFKP FAM13C GDPD5 OLFM1 ZNF385B OGFRL1 NXPH2 CRACD PLCH1 CDH23 BCAR3 OSBP2 FZD3 STX1B RYR3 NEGR1 CUX2 ST8SIA6 BICD1 IQSEC1 GALR1 ADGRA2 NXPH1 NEO1 INPP5A KIAA1217 APPL2 WWC1 CDK5RAP2 GLRA1 PACRG SLC45A4 IMMP2L SLCO5A1 FYN NPFFR1 ATP6V1C2 MYO16 IGDCC4 NRG1 SH3PXD2A SCN7A ARHGAP6 ANKS1B GALNT14 ATP2B4 LRFN5 FREM1 ADCY8 NLGN4X RIMBP2 STAT5B PPP1R9A RYR1 TAFA4 EPHA5 SYT5 GAB2 GPR39 PBX3 NTM DGKD GPR176 KCTD1 PPFIA4 SERINC5 UBR5 HSPA12A MYO18B TCF20 PTN CNTN2 PALM2AKAP2 NPAS2 UBE2QL1 SAMD4A SENP1 SCN9A PRTFDC1 MPDZ LAMA3 IL12RB2 ARHGAP32 MTUS2 CHD5 DISP3 CALM1 STK39 OTUD3 RABGAP1L B3GALT2 ARHGEF17 GIPR GREM1 DOCK11 MYO5B UST HIVEP2 MPPED2 DNM3 B4GALT6 COCH MYT1L HOXB3 LRRN1 NDNF ZSCAN5A AFAP1L2 ARHGEF28 PPFIA2 IL1RAPL2 FAM222A TRAF3 SBF2 PHKB FGF10 PDE1A OLFM2 WHRN SERPING1 CHST12 PXDN COBL MGAT5B CHST11 GSG1L BEND6 KCNC2 PLXDC1 TCF7L1 TSPAN5 SLC6A1 SYT14 SHISA6 AFF2 TGFBR3 MAMDC2 GUCY1A2 TACC2 CDIN1 SLC8A2 SYNPR MYLK NHS EYA2 EPN2 GUCY1B1 MAN1A1 VWC2L TNR CPEB2 IPCEF1 TRPM7 KCNIP1 PPM1E FLNB DRD2 SEZ6L2 TOX PDLIM1 ARHGAP26 ZHX2 KIF17 MAP3K5 ZNF827 KLHL5 DIP2B DENND2C SLC7A8 SPRY1 TRHDE TOX3 HIPK2 PALD1 VAT1L FLRT2 HMOX2 XKR6 C1QTNF7 KAZN RAP1GAP2 CSNK1G1 KIFC3 UCN3 TSHZ2 AKAP13 TAFA2 MAP7 SLC6A7 DAPK1 DNER GALNT13 CACNA2D3 PTK2B FAM168A NMUR2 NHSL2 DOCK2 TMTC2 KIT RECK NETO2 CSMD1 TNC ADAM11 SRGAP3 STK32A NTN4 MEF2C EPB41L3 NTRK2 PLEKHG5 FARP1 SETD1A EPHA4 B3GAT1 RAB3B SKOR2 EDIL3 HOXA3 PKIB PHLDB1 KDR GRM5 ARHGAP28 RASGRP2 CRHR2 KCNK3 SIDT1 SCN3A PTPRR TMEM266 HS3ST1 BMAL1 ADAM12 INHBA DPF1 ADAMTS5 PTPRM DAB2IP ARHGAP17 TLL1 P3H2 TMCC3 PNKD SEMA6D ELMOD1 ADGRB3 NMU ENAH ABCC12 SHC3 OPTN TGFB1 L3MBTL4 ARHGEF11 SNTB1 MEGF10 SLC9A9 BMP2K PCDH17 IGDCC3 DNAH10 TMTC4 OTOF TACR1 ELOVL5 BCAT1 PPM1H OTUD7A FAM81A GPR137C AGRN STMN4 OTUB1 LYPD6B CLEC2L HNMT DOCK5 FAT4 SETBP1 SEL1L3 SLC22A17 PIK3CB ABCC1 KCNIP3 CABIN1 TENM3 CIZ1 MAST1 ZDHHC14 SOX4 LAMB1 CGNL1 ARHGAP29 LRRC75A SH3KBP1 DLC1 ERICH3 MTCL1 BCL11A AEBP1 RASGRF2 CAMK4 CA10 LUZP2 KIRREL3 PTCH1 MGST1 TANC1 SYT10 ADAM22 SCARB1 MASP1 PTK7 RNF19A KMT2A GRIP2 TRPC5 NPAS3 JARID2 OPRM1 MYO18A PRKG2 ATP11A SORBS1 PODXL2 PPARGC1A PDYN SV2A SMOC2 TMEM108 SORCS3 FREM2 KIF21B TIPE3 EFR3B DRGX SLCO3A1 NBEA ABTB3 RAI14 NR2F1 PLCH2 PRKCG EVC KCNB1 DPYD RPS6KA2 GULP1 SMARCA2 CYLD SGCZ ZFHX3 FMN1 LARP1B PDE1B WNT3 RCAN1 NECAB1 ADGRV1 NRXN3 PEAK1 CADM1 DENND5A TIAM2 TAFA1 SLC6A15 FST SCN1A DGKI SPSB4 VAV3 RGMA SCD5 SNX25 TNS1 ARFGEF3 UCHL1 CC2D2A ITPK1 TENM4 POU6F2 PDE3A COL13A1 SLC39A11 SETD7 BRINP2 PPP1R16B ARHGAP24 PRKG1 FGF1 APBB2 TACC1 MAST2 SPATS2L ALCAM PAK3 HIVEP1 CSRNP3 CTTNBP2 RUNX1T1 THY1 TAFA5 SMARCA4 GRIK1 NCS1 PCYT1A DAB1 KCNC3 LDB2 ARHGAP39 CAST GFRA1 BEAN1 STMN2 PCDH15 GPR137B GRID1 PARM1 MGLL ADCYAP1R1 RELN KCNT2 TERT GNAS GARNL3 CROT SLC7A14 MAFA CACNG3 EPHB2 GREM2 RASSF1 MAP1A DYSF MKLN1 EYS UNC80 SKAP1 RIMKLB FSTL5 ACER3 PTPRK RTN4RL1 ST3GAL6 MDGA1 IDE LIG1 TNK2 GNAL CACNB2 COL11A1 AKAP19 UNC13C ELAPOR2 MAP4K2 GPHN CAMK2G RNF150 ARHGAP18 PLEKHA5 XPR1 KLHL14 UPP2 NT5DC3 GTF2F2 TMEM163 AK5 GAB1 ACOT7 EPHA10 ZNF536 NAALAD2 CHID1 CPNE5 HTR7 BCR INSYN2B CCDC102B TMEM82 HS3ST2 DTNA NR3C1 NRG3 AOPEP LRP2 CABP1 PPP2R2B GAD2 EML1 MSRA NCOA2 ZFHX4 CERK CUX1 DOK5 LRBA RBMS3 IWS1 DLG5 KCNMA1 COL2A1 IL1RAP GPR179 CDH11 DCC IL1RAPL1 SFXN5 CCDC171 PAPSS2 ERC2 SCN3B ANKRD33B NR3C2 SEMA3C VWA5B2 MDGA2 CAP2 ANO4 PRPSAP1 FRMPD4 KCNQ3 NECTIN3 STIM1 PCDH19 SCAF11 LANCL1 BAIAP2 SSH1 ZEB2 TRPM2 MAMLD1 STARD13 SYTL2 PTPRE PEX5L LEPR FAM135B STK10 CCSER1 TRIOBP SLC22A23 ASIC1 TRIM2 NFE2L1 CORO2A LMX1B PCNX2 SH3D19 SYN2 PLXNA2 CDH18 SGMS2 MGAT4C VCL BMERB1 KCTD16 GRIK3 GUCY1A1 TOM1L2 NEFM KIAA0825 SYN3 ATP1A1 DENND2A PROX1 NALCN THSD7B INSC CDH10 SEMA3D ALK RFX2 DPY19L3 ACVR1C TPPP C1GALT1 PKNOX1 PRR5 PRXL2A PLEKHH2 NHSL1 MCF2L MDN1 ANO1 SHISAL1 ADGRG4 MIPOL1 XYLB FHOD3 GRM7 DGKG PSG1 SVEP1 PSG7 PTH1R PLA2R1 ARID1B PCSK6 EPB41L4A GPR26 ABCA7 FBN2 NFASC PLCB4 FBXW7 CTNNA1 SMAD1 AEBP2 TGFBR1 P2RX7 GREB1L CORO6 OSBPL6 CAPN14 TLL2 ZNF608 KCNAB2 PICALM CERKL TPM4 PHLPP1 PCSK5 FBLIM1 WWP1 IKZF2 AGPAT4 CAMK1D PTPRS RUNX2 SPHKAP DNM1 MMD2 TNRC6C ARL15 DENND5B ADAM23 ST8SIA5 PLCXD3 RGS7 PITPNM3 SLC24A3 DYNC1I1 GALNTL6 ZNF516 FBXL13 VGLL4 NAV2 NUP93 CAMKK2 WWC3 GALNT16 CYP24A1 TTN FAM184A AJAP1 ARHGAP22 AHI1 DNAJB13 FUT8 STK3 WIF1 SLC44A5 RBM20 NRP1 ZNF423 MCC FAT3 KCNQ4 KIF13A TPM1 CDK19 STUM DOP1B ERG MME SLIT3 SESN3 MSH3 KLHL32 RTTN KLF12 SAMD11 ZSWIM6 ASIC2 ZNF804B SLC6A5 PHACTR2 COL5A1 N4BP2 GRIK4 PTCH2 GRIP1 MTSS1 FAM110B MAOB FOXO1 PLCXD2 CALY TMEM44 ABCC4 RIPOR3 SIAH3 FOXN3 SHROOM3 ABCA5 SLC16A7 KLHL13 PDZD2 MICALL2 DIAPH2 VIPR2 NEFH NLGN1 HTR1E TBL1X GPR149 CHRM5 LTBP1 RGS22 TMEM178B PLBD2 KCNH7 CACNG4 KCNH8 OSBPL8 CPLX1 MAP3K21 GRK5 KIF26B ZBTB16 ENOX2 CAMK2D PHKA2 KIAA1958 ADAMTSL1 ADRA1A ATP9B ACYP2 PRICKLE2 ANO3 UTRN DKK3 SYT4 ABCB9 GLRA3 PAM CDK17 FAT1 COL24A1 ANKFN1 PNMA8B HTR2A GRIA4 RBMS1 SPEG ST3GAL5 MYH14 MAML2 CPQ ARID5B PFKFB3 KIRREL1 KCNN3 TNS3 RAPGEF3 DYNC1H1 KCNC1 NECTIN1 MAN1A2 CEMIP NRP2 THSD4 LEMD1 RAB3C JDP2 DACH2 DNAH9 ERCC1 TRPM6 DPYSL5 ITPR2 INPP4B AFAP1 HDAC9 TSPAN9 IGSF21 NIN SCN8A ADCY2 MATN2 KCNQ2 CRCP ADAMTS10 POU2F2 CAMKMT CDK14 SNX29 CLIP1 THSD7A ZNF91 DLGAP2 SSBP2 DLG1 REPS2 APCDD1 CREG2 CLMP HS3ST5 ORAI2 CDYL2 CPNE8 ARNT2 TMOD1 SVOP ANTXR2 RASEF ST8SIA1 DRAXIN SLC12A3 ASXL3 ATRNL1 EDARADD PEG10 THBS3 NCALD POPDC1 ABCB11 OPCML PRKCE TCF12 TAC3 NEK11 CALN1 KCND2 PPP1R1C SPAG16 USP46 FOCAD KIAA1549 ANKRD6 SLC4A4 MAP7D1 HOMER1 SYP CTNNA3 RFC3 NCOA7 CACNA1D SEPTIN11 CFAP74 NACC2 AMOTL1 NELL2 CAMK2A PRICKLE1 LRRC4C AR RIPOR2 SMAD2 NAALADL2 GFOD1 ARHGEF3 RADIL KMT2C CNTFR COL23A1 GAD1 NOL4 LRRC38 ANO10 ST8SIA4 MAGI1 CDH7 SNCA AGBL4 SGPP2 GABBR2 CCN3 DPP6 BMP6 DRD3 SPSB1 PCDH7 VSTM2L ATXN1 CYTH3 TMEM74 EGF RYR2 KCTD15 SGK1 DMD SYNE2 CACNA1H ARHGEF1 KCNH5 EPB41L2 FNDC3A GRIN1 EPB41L4B GFRA2 KHDRBS3 DIXDC1 ZBTB46 ARK2N BRINP1 PLPP3 RAPGEFL1 KCTD21 MICAL2 TRH DHRSX PLK5 PLCL1 SEMA3E UNC5B ST3GAL1 FRMD4B ACOT11 TET2 BEGAIN TRPM3 GALNT18 PHF24 SLC27A6 SLIT2 PURG STC1 CNTNAP5 FGGY MYO9B AMPH HIP1 CNTN1 PRLR GABRA1 NXN ATCAY SLC9A6 ATP2B1 LOXL2 AFF1 PPP2R3A KALRN TLE3 TMEM132C RPH3A TRPC7 USP54 PARD3 SH3RF1 LMNA SLC2A13 KCND3 RNF24 ACTR3C MGAT4A DCLK3 GLIS3 EGFR ESR1 ZNF589 CDK18 RGL1 KCNQ1 SYT9 CDH9 GLDN SASH1 CCDC88B CTIF LURAP1L MET ANK1 ANKS6 PDGFD PRMT8 WNK1 CNTN5 NDRG4 GALNT7 MAPRE3 DGKB COL26A1 TEAD1 UNC5C LIMCH1 NDST4 CFAP299 CNOT6L EGFL6 XKR4 BRI3 SYT1 TRAPPC9 ELN RAPGEF4 HERC1 ADGRL4 COL14A1 OSBPL5 MINDY2 PTCHD4 COLEC12 SRGAP1 TUNAR TENM1 TMOD2 CCDC92 GPC3 LRRK1 MSI2 GNPTAB CRTAC1 SV2B TBC1D1 MAPK10 ADAM28 MAP2K5 E2F3 RORA ARK2C GRK4 DPF3 HMCN2 NFIA USP24 PDZRN4 RBFOX3 ECI1 KCNK9 CAMTA1 MOXD1 SEPTIN6 ABCB4 NDUFS1 STXBP1 IL4R SEMA6A PDZD7 MAP7D2 SLC35F1 PLA2G4C HRH1 PIEZO2 ELL2 RANBP17 FAM124A PLPPR5 ADAMTS20 GRIA2 TNRC6A PAPSS1 QKI PARVB MAP3K1 CALB1 PTPRJ INTU TTC6 CABLES1 HS6ST2 GRIK2 KSR1 BNC2 WIPF1 LY6H LHFPL6 PPFIBP2 KANK4 RHOBTB3 ECE1 CORIN PCSK1N SHISA9 PLEC KCTD8 VPS13C INPP5F CLEC16A TIMP3 INSYN2A APBA1 FGFR2 UNC5D ADARB1 CNGB1 SIPA1L2 SYBU PITPNA C1QL3 MAP1LC3A LAMP5 CIT C1orf167 OSBPL10 MPP7 EXT2 SEMA3A VSNL1 SLC43A2 SYT6 GRM3 TMEM131L SLC35F4 RAMP1 CEP85L OPN3 NKAIN3 MROH1 PACSIN1 KL ASTN2 HS3ST3A1 ADK SLC20A2 HMGA2 RASGRF1 ADCY1 PTPRD FAM78B RIMS1 MEGF6 ME3 FNIP2 SAMD12 FRAS1 NIPSNAP1 PDE4A CNTNAP2 LITAF CELF4 GDPD1 HHIP TSPAN14 KLHL3 UBE2E2 SIPA1L1 DSEL FNDC5 ITSN1 NR6A1 COA1 SLC25A37 KCNK12 NMT2 ELMO1 FANCC PRKCA CHD3 ARAP2 PISD MACROD2 HOXC4 TMEFF2 CNR1 NTRK3 RNF157 CACNA1G ALPK3 ATP1B1 MEIS2 C12orf75 PREX1 FKBP5 PRR16 MAGI3 PKIA BACH1 TULP3 FRMD4A SORL1 DKK2 GPR139 LIN7A SRRM2 NOS1 FSTL4 LYPD1 NALF1 SH3BP4 HS3ST3B1 GALNT2 POU4F1 PLEKHD1 ATP8B4 RFTN1 TLE4 SST CBLB ACTN1 EEPD1 ENC1 ITPR1 TRMT9B SYNDIG1L HEATR3 RHBDL3 ACO2 NCKAP5 TPD52 SH3GL3 SERPINI1 CHRM2 JAZF1 CTDSPL EZR EPHA7 PTCHD1 ATP8A1 GRID2 ARSG KIAA2012 GRM8 ABAT ID4 SH3RF3 ANO2 CMYA5 PAX5 PCED1B STAT3 AHNAK2 TBC1D4 KAT6B EDA CPLX2 PSD3 PER3 ZBTB7A CHRDL2 KCNQ5 FRMD3 FBXL7 PTPN13 KCNJ3 HTRA1 SRSF4 SALL3 NETO1 MAF ZDHHC18 RNF152 PRRC2C PDE9A C14orf132 TTC39B NDRG1 MEGF11 SCAI DNAAF9 SLC9A1 ACSF3 AFF3 FSTL1 GPM6B ARHGEF10L CACNA1I SCN5A TFDP2 GNG4 SGCD KIAA0930 TMEM229B BCAS4 ARHGAP20 SNCAIP ATP8A2 SPON1 SVIL TBC1D16 CA8 SLC8A1 DUSP18 ADAMTS9 ADGRG2 ZNRF1 STXBP6 CNKSR2 ANKRD44 GRM1 KCNN2 PGAP6 RPS6KL1 CEMIP2 CDH6 TAC1 DPYSL3 PPIP5K2 DACT3 ELAVL2 LTBP3 RARB DOCK1 DLGAP1 CHL1 EXT1 CLIP2 ANKRD26 ERBB4 PGCKA1 NOVA1 HECW2 MAGI2 PARVA ENTREP2 MCTP1 SUSD4 MPPED1 TGFA ELFN1 CELF5 PDE4D SCTR RIN2 PAG1 AMZ1 TOX2 MED12L CCNJL LMO3 SCFD2 BMP8A ATXN7L1 STMN3 BICC1 SH3GL2 SEZ6L AP3B2 ANKRD28 RCAN2 MYH10 ZC3H3 SMAD9 GPAT3 INF2 GPRASP1 TEKTIP1 MN1 PCP4 RAVER2 HPCAL1 TENM2 TCERG1L LRRFIP1 CCBE1 NTS KIAA0319 FIGN NRGN FGF14 CACNB4 FNDC3B KCNIP4 RREB1 CBFA2T3 FGFR1 TSPAN18 LZTS1 CHD7 DNAH7 TENT5A SLC6A11 SLC35F3 GABRA2 NTSR1 IQSEC3 PCLO RORB CNTRL TTC3 SLF1 PRKACA PDE2A PRKCB CEP350 CTNNA2 ADAMTS17 GPC1 ITGA9 MYH9 ADCY3 DSCAM SRCIN1 PTPRT TMEM132D ADD3 PRELID2 GBF1 ZBTB7C COLQ ST6GALNAC3 CHST15 MAP3K13 SDK1 PYGB SLITRK2 HDAC4 SSBP3 PTPRA CADPS KLHL24 OLFM3 GSE1 CEP126 GLCE EP400 DOCK8 ONECUT1 DCLK1 LRP8 PHACTR1 GSN CLSTN3 PSG2 SYT2 CFAP54 FMNL2 PROSER2 PLD1 DEPTOR CACNG8 ADAMTS2 CSMD2 FGD4 SNTG2 PNOC IGF1R PITPNM2 RAB37 FAM171A1 ANKRD13A STAC

Column: NIHMS2038999-supplement-09.xlsx-xspecies_marker_genes-gene
Genes (284): RAB3C GPC5 EPHA6 SYT2 LUZP2 AJAP1 TRPC5 ALCAM LY6H GRM3 ZFHX4 PAX2 CADPS2 KCNT2 PLCH2 CDH22 LCORL SYNPR BICC1 TCF4 DGKG VAT1L CLMP GRIK2 PTPRM SLC6A1 CACNA1I ELAVL2 SNTB1 GAD1 LRP1B CSMD1 SGCZ SYN3 TRPC7 EPHA5 TLL1 NFIA CHRM3 NRN1 GRM1 TMEM163 PLPP4 DSCAML1 CLSTN2 ELFN1 VSTM2L INPP4B SORCS1 KCNH8 NPY GFRA1 BCL2 ZBTB20 ZEB2 MEF2C EBF2 MAPK4 SALL3 DOCK10 DACH1 BCL11B ARPP21 VWC2L GNAS GALNT18 KIRREL3 DLGAP3 LRFN5 ASAP1 GRIN2A CDK17 PID1 TMEM132B EDIL3 STAC OTOF SEZ6 CNTN4 FRMD5 CSMD2 NAV3 RASGRF2 DRGX SLC24A3 DCC KIF26B PAX8 PLCL1 MGAT4C CHGB SHISA6 IL1RAPL1 NTNG1 TRPM3 HS6ST3 SOX5 CACNA2D1 TAC3 RORB SEL1L3 PCDH15 ADCY8 SLC6A5 C8orf34 NEDD4L SETBP1 HDAC9 MSI2 CPNE5 BNC2 GRIK3 CSMD3 NXPH1 GBX1 KCND3 ADAM12 EPHB1 PTPRR CFAP54 SGCD SV2C HMGA2 SCG2 ANKFN1 ALK UNC13C CDH4 RHBDL3 FMN1 ATP2B2 CAMTA1 FAM124A PRKCA EPB41L4B TMEM132C PCDH7 SORCS3 TCERG1L LIX1 CDH20 PCSK5 SRRM4 CACNA2D3 TSHZ1 NRP1 GRIN3A SERPINE2 TENM2 ZNF536 EBF1 SYT10 RBMS1 ZDHHC14 NR2F2 PEX5L NMU PDE10A ADARB2 AK5 PDZD2 GPHN BRINP3 GAD2 PRKCQ NEGR1 RBMS3 COL19A1 GRIA2 RGS6 NELL2 CDH10 CDH13 FRMD4B PRR16 SMARCA2 PREX2 LMX1B NTRK3 KIAA1217 CA8 RORA NRXN3 SEMA5A ERBB4 PRKCG SPON1 PCSK2 PRKD1 SHISA9 FAM20A SLC24A4 SDK1 GABRG3 CAMK1D PDE4D DSCAM RYR3 PBX1 DNER PTPRT ARHGAP6 GLRA3 KLHL1 PLCB1 TRPS1 NKAIN3 NMUR2 ZNF385B NOVA1 PTPRK PROX1 DPYD KCTD8 NETO2 MEIS1 CDH6 LRRC4C CHL1 AMPH SYT6 ZFHX3 SLC8A1 GRIK1 NTS MPPED2 SEMA3C RELN PDE1C TRHDE GRIA1 CHRM2 TSHZ3 BCL11A IGSF21 COL27A1 DMD KCNIP4 GRM8 NFIB MAN1A1 RPH3A APBA2 ROBO1 AUTS2 KHDRBS3 UNC5D CPNE8 ADCY2 SKOR2 HCN1 PRLR CDH12 PHACTR1 SPOCK1 TMTC2 SLC35F4 MAML3 MAF FSTL5 GRIP1 LDB2 GRID1 GULP1 THSD7A GALNT14 GPC6 NDST3 DAB1 ZMAT4 ANK1 TSHZ2 C1QL3 ZNF804A FIGN CRTAC1 GABRB1 NR2F1 NWD2 LMO3 SLC2A13 NELL1 HS3ST4 NETO1

Column: NIHMS2038999-supplement-14.xlsx-Exc-BNC2-gene
Genes (229): APP ERC2 CSMD2 FBN2 DCC NETO2 GPC5 MAML2 TNR TENM2 MEIS1 DENND2A RBFOX1 BCL11A GABRB1 FRMD4B C8orf34 SSBP2 KCTD16 PDZD2 ARL5C CTNNA1 DNAH9 DLG2 BMPER AFF3 TSHZ3 FBRSL1 NAV3 GRK5 ANKRD44 CHL1 ZBTB20 ASIC2 PCDH9 GRIA3 GRM1 PHACTR2 WWC1 SCAPER NBEA ATRNL1 EPHA3 CPNE5 PRKAG2 ADCYAP1R1 ARHGEF3 TMEM163 GABRG3 PCDH7 RERE THSD7A DSCAML1 FSTL5 RAB3C RYR3 SLC6A1 GRIK4 ENTPD3 PTCHD1 PRICKLE2 PIP5K1B IL1RAPL1 NHS ADGRL4 KCND2 EBF1 PTPRK NRCAM BRINP3 GRM5 SLC24A3 ARIH1 EPHA10 AFF2 DLGAP3 DPYD CNTRL GRIK1 RGS7BP ERICH3 ADGRB3 SETBP1 TRPC5 LRRC4C DPYSL3 ANK2 GRM7 RCAN2 DLGAP2 KIAA1217 VAT1L CSMD1 IL1RAP B3GALT1 LUZP2 ARHGEF10L SYT16 TRHR NTRK2 SGSM1 NECAB1 COL11A1 HDAC9 MTUS2 NEGR1 SNTB1 SLC9A9 CLVS1 OPRM1 DOCK10 IQGAP2 PLXNA4 KCNQ3 ATP2B2 KHDRBS3 DAB1 WSCD2 MAPK4 ALMS1 CHRM2 TRHDE CFAP44 POU2F2 FRAS1 NRXN3 RGS6 LCORL OTOA ABR CLSTN2 AMPH GRIN2A CDH13 SLC16A9 SNTG1 KCNH5 SPOCK1 TNRC18 KIF13A BNC2 SLC7A1 RALYL SLC1A2 TRPC7 TRPC3 SHISA6 SYN3 BASP1 MTSS1 KCTD1 COL13A1 SORCS1 LRRC7 ADAM12 PTPRN2 GRIA1 CIT DGKB CHST9 AJAP1 ASAP2 DGKG NR3C1 CRHR2 UNC13C FAM124A RASGRF2 MAGI1 RELN RYR2 SMYD3 ADAMTS16 GRID1 RPH3A LDLRAD4 GLIS1 LRP1B FAM135B ATP2B1 SUSD4 WDFY3 SPOCK2 HCN1 TSPAN18 KCNJ3 CPNE8 CLSTN3 GRIN2B CDK14 PDZRN4 TNS3 CACNG4 PRKD1 EBF3 TIAM1 FAT4 CACNA2D3 GRIN3A PREX2 EPHB1 SPAG16 GFOD1 PKIB CELF2 GAB1 PCBP3 FRMPD1 KCNMA1 TMTC1 CHRM3 FAT3 RUFY1 NXPH1 JARID2 TENM4 ADCY8 SERPINI1 CNTNAP2 TRIM24 SLC35F4 ZNF804B SLC16A2 ARL15 CFAP54 RASGEF1B EBF2 DSCAM GABRB3

Column: NIHMS2038999-supplement-14.xlsx-Exc-NMUR2-gene
Genes (209): VEZT TSPAN18 KHDRBS3 MCC PPP2R2B GRIA4 SYN3 PTPRT SCN8A CERS5 FMN1 STAT5B SUSD4 PDZD2 MAST4 LDB2 SLC24A3 NPAS2 ENTPD3 GALNT18 C1QTNF7 NXPH1 TENM2 KCTD16 USP29 GRIN3A RPH3A FAM184B RASGRF2 ERC2 PCDH7 LRRC23 SEMA6D FLRT2 AKAP13 EPHA6 PAX2 NAV2 SNX29 DCC KCNN2 PREX2 CFAP69 ALK SGSM1 RYR2 STAT3 RGS7 GABRA2 SYNPO2 GREB1L GRM5 SYT16 OGFRL1 UTRN SPHKAP LCORL EPHA4 CGNL1 ARHGAP6 CHSY3 TIAM2 PFKP ADAMTSL1 SORBS2 MAP6 GALNT13 CDH4 PLCE1 PRICKLE1 CDK5RAP2 TBC1D1 OXR1 FBN2 GRIN2A ELFN1 CSMD2 DGKB UNC5C B3GALT1 CLSTN2 SLC7A14 CHRM2 PTPRN2 TRPM3 EDA LRP1B ADCY8 FAM124A LIN7A DPP6 GRM1 STXBP5 SORCS1 PKNOX2 ZMAT4 ADAM12 VAT1L ASAP1 C8orf34 SNAP25 NRXN3 FSTL4 PRMT8 TMEM108 MYRIP PLCL2 PTPRR ZNF385B LRGUK ATXN1 PCCA DPYD CNTNAP2 NAV3 RBMS1 ROR1 CHGB SFXN5 UNC13C GABRG3 CCBE1 RGS7BP DLGAP1 SOX5 PKP2 GRM3 NKAIN3 LPP KCNMA1 FAT4 KIRREL3 PPM1E BCL2 TNR FRAS1 ANO3 ADCY2 GHR SGIP1 PHLPP1 PTCHD4 CCDC30 ADARB2 SLC35F3 NHS TRPC5 VWA5B2 LLGL2 MGAT5B NREP PRKCB HIP1 UNC5D CHRM3 ELMOD1 TSPAN5 DENND5B KIAA2012 NMUR2 GALNTL6 MAGI2 AFF3 DYNC1I1 TEX15 DGKG ABR RAB3C HS6ST3 PTPRB SGSM2 HCN1 PTPRM AMPH CHL1 GLRA1 ATP2B2 CALN1 NRCAM SYT10 CACNA2D3 TTC28 SPEG LRRC4C SRPX NFAM1 CFAP44 GPC5 SV2C RASGRF1 RALYL THSD7A GPC6 NEGR1 TTC19 FAT3 PGAP1 PLXNC1 ATP2B1 RBMS3 MAP1B CMIP DGKH SIPA1L1 MGAM CAMTA1 CA12 DSCAML1 SYNDIG1

Column: NIHMS2038999-supplement-14.xlsx-Exc-NMU-gene
Genes (182): SGCZ ATP2B2 GRIN2B KIRREL3 UNC5C RYR2 SLCO3A1 ATP2C1 ECT2L PTPRK GLRA3 SFMBT2 ADCY8 PTGIS NKAIN2 NWD2 DACH1 RERG GALNTL6 PAX2 DSCAML1 LRRC38 ZNF385B SSBP2 SST LIN7A HDAC9 ANO10 CLASP2 GRIA1 HOXB6 OTUD7A SCN8A EPCIP THSD7A LRFN5 EPB41L4B CCDC85A DGKB PEAK1 SEMA6D ACTN1 SLC4A4 KCNC2 THRB FSTL5 CEMIP TSHZ3 GPC6 TBC1D4 MMP16 KIAA1217 CAP2 DMD KCNT1 NRXN3 SETBP1 RIN2 GPHN ZNF804A TSHZ1 ERBB4 TMEM132B FAT3 ANO3 ANKRD44 ROBO1 ASTN2 TMCC3 SYNDIG1 ARHGAP17 RELN SLC8A1 ZDHHC2 PLCB4 NMU PTPRT PKNOX2 NHS ST6GAL1 PLXNA2 FRRS1L BEND6 PRDM1 ST6GALNAC3 PRKCA GRIN2A PCDH17 NSUN7 MYO16 PDCL2 VWC2L TRPM3 NEK10 ARNT2 ANKRD55 MTSS1 MCTP1 RORB GSG1L DLG1 RBMS3 SMARCA2 COL11A1 GPC5 TIAM1 PPM1H DAPK1 PPM1E MGLL GABRG3 ARAP2 GRIK1 CFAP69 CACNG4 LSAMP NRXN1 CCSER1 DEPTOR SEMA3C ARHGAP26 KCNH8 FAM20A FOCAD FAM184A MCC C1orf21 DAB1 MAML3 HOMER2 ERG CACNA2D3 NTRK3 HS3ST4 SNCA LRRTM4 TTC28 SLC12A2 ABLIM1 KCNK10 SLC6A1 CAPNS1 TPM1 CDH10 OTUD3 SASH1 PRKCB CAB39L FRAS1 SLC2A13 NTM PTCHD4 CACNB2 NKAIN3 TGFBR3 PID1 SEZ6L FRMD5 TBC1D12 TRHDE GRID1 FRMD4A SIDT1 CDC14A TACC1 B3GLCT EPHA6 PDZRN4 PLB1 CADM1 GRIK2 TRPC5 MYLK CACNA1D PBX3 DPP10 KCTD8 SRRM4 KCNIP4 CHGB LRRTM3 MYB

Column: NIHMS2038999-supplement-14.xlsx-Exc-LMO3-gene
Genes (266): SIK2 DPP10 ANO3 HS3ST4 FUT9 PTGER3 SYNPR RNF150 PLCXD2 GRIK1 ANTXR1 SYNDIG1 NXPH1 KCNC4 SGCZ RASGRF2 MYO16 PGBD5 LACTB KCTD16 FAM135B PRKCA DCC AFF2 SULF1 CDH11 TENM1 CTDSPL MAML3 CPNE9 EPB41L4B INPP4B TJP1 NRXN1 SIPA1L1 PTPRM CTNNA2 FSTL5 PDE1C ABLIM1 ZNF521 OTOF KLHL1 EPHA6 LRRTM4 NRG3 CLIC6 RBMS1 ARPP21 DPP6 ZNF217 AKAP13 ADAMTSL3 ADGRA1 RHBDL3 PRKD1 SLC35F1 IQSEC3 CDH4 ARHGAP24 LEPR SOX5 BACH2 PDE4B PTCHD4 MCU C8orf34 PPFIA2 RBFOX1 OPRM1 SV2C DEPTOR CADM2 GSTZ1 NYAP2 CSMD1 DACH1 KCND3 SLC24A2 CHRM3 GABRG3 GULP1 THSD4 CACNG3 LHFPL3 SHISA6 GRID2 PTPRE ANK1 SYT1 DAB1 GNAS ALK PBX1 NLGN1 GAD2 PLCXD3 GRIP1 IGSF21 PLCL2 GALNTL6 ZNF804B FBXW7 PRKG1 KIFAP3 TBC1D8B CNN3 SEZ6 EDIL3 SEMA5A DOCK4 PTPRJ RAB3B CCDC85A BRINP2 TET2 CACNA1A HDAC9 KIAA1217 SH3D19 TRPC3 KCNH5 PPP2R2B SORCS3 NREP FMN1 KLHL29 ITPR1 GALNT18 LDLRAD4 HOXA9 OPN3 GNG4 EPB41 CHST9 NOL4 LUZP2 MBNL2 EPS8L2 PLXDC2 RCAN2 MCTP1 SYT2 JAK1 FRRS1L PCDH15 ARL15 ATRNL1 ELMOD1 HTR7 ELAVL2 AVEN NRXN3 GPC6 DPF3 ZDHHC2 CHL1 NIN FRMPD4 USP3 NRP1 VAV3 ARHGAP21 PPP3CA FGFR2 AKAP19 KCTD8 ANKRD44 PALLD LMO3 CAMK1D TRPM3 POLA1 CNTNAP2 UNC13C EPHA3 OXR1 RGS6 KAT6B UNC5D PRKCE PID1 TMEM108 SPHKAP AMPH CPNE8 PDZD2 BCL2 PCDH7 KCNQ3 CDH13 CSMD3 SYT10 PECAM1 ADCY8 TENM2 ANK2 RORB ADARB2 ADCY2 ATP2B4 CHRM2 CACNA2D3 RPS6KA2 UGGT2 ANKS1B ZMAT4 LIMCH1 SETD7 SVIL CPNE5 GPC5 PREX2 ADGRB3 MGLL MAP3K5 GRIK3 FRMD3 LINGO2 SCN1A STXBP5 OSBPL9 KCNAB1 ARHGAP12 FGF14 NR3C1 SOCS2 RPS6KA3 GRIA4 CABP1 CTNND2 PENK HTR4 TSHZ2 EPS15 GABRA5 GPR158 SLC24A3 SEZ6L DSCAML1 SLIT1 CHRNA7 KCNK2 PLA2R1 ARHGAP6 CACNA1E KCNIP4 PPM1E RBMS3 SNTG1 HIVEP2 NOVA1 LPP WNT3A SLC35F4 TMEM245 SETBP1 FAM163A NAPEPLD KIF26B DGKH TNR ARHGAP42 KCNH8 GRIN2A PAX2

Column: NIHMS2038999-supplement-14.xlsx-Exc-SKOR2-gene
Genes (156): CAP2 ZFPM2 HECTD1 SLC24A2 KCNH8 TMEM108 VSNL1 NEGR1 ZMAT4 DLGAP2 FMN1 ARPP21 MRAS ANK1 SEZ6L RBMS1 RREB1 SLC6A1 VAV3 GAD2 OSBPL6 NCALD RCAN1 NRXN3 PCDH9 CSMD2 SORCS2 DNER TRPM3 PCSK2 HDAC9 IL1RAP STAC GDA KCTD16 TNR UNC13C NLGN1 KCNAB1 FRMPD3 ZNF804A GPR137B KIRREL3 PTPRK NRP1 NETO1 NYAP2 HS3ST5 C8orf34 PCBP3 PKNOX2 GPR158 EPB41L2 GRB10 CNTNAP2 COLGALT2 COBL RIMS2 NTM PPM1E CTTNBP2 ADARB2 SLCO3A1 DLGAP1 PHIP TMCC3 ITM2C RBMS3 BAZ2B ELMO1 NDST3 PPP2R2B COL5A2 MAN1A1 GRM5 EPHB1 NWD2 THSD7A SGCD BACH2 CABP1 HS6ST3 PHACTR3 SPOCK1 CDH6 KCNH5 FBN2 ABLIM1 PRKG1 NCOA1 TMEM132C SYT9 SMARCA2 PLEKHA7 DSCAML1 MSI2 NXPH1 ZBTB20 SLC35F4 PEAK1 DACH1 ALK ADAMTS17 STC1 AJAP1 ATP2B1 BRINP2 SATB1 DGKH FAM184A PEX5L ACACA KLF12 GABRG3 FAT3 RAP1GDS1 CACNA2D3 PAX2 GPC5 NELL2 OXR1 CPNE9 UNC80 ARHGAP24 NTNG1 PLCB1 DAB1 SYT1 EPHA5 CLMP TSPAN5 TSHZ2 TMEM132D TCERG1L PREX2 FRMD5 SPHKAP GRAMD1B SH3RF3 PDZD2 TMEFF2 RUNX1T1 SAMD4A COL11A1 DCC PLCXD3 IQSEC3 DPF3 OSBPL10 PRMT8 SNTG1 TACR1 PIP5K1B MGLL LAMA3 LUC7L2

Column: NIHMS2038999-supplement-14.xlsx-Exc-MAF-gene
Genes (294): KCNIP4 PHACTR1 TNFRSF1B NXPH1 MATN2 C2CD2 FNBP1L RALYL CSGALNACT1 GLRA1 RAB40B PLK5 GSG1L RPH3A TOX3 NGEF NETO2 CACNA1A GRIK1 NYAP2 ROR2 FAM124A FRYL ADGRA1 MAF CHD3 PDE1A DKK3 ARHGAP24 CA12 BCL11B SYT16 NECAB1 PLPP3 KCNJ6 ARHGAP6 SLC24A3 DPP6 PAX8 CHRM2 CHST8 TMEM266 CNTN5 FBXL7 GRB10 PCP4L1 EPHB1 NRIP1 EBF3 ROBO2 PCSK5 VAT1L DAB1 PTPRT LRRC7 PRKCA NRP1 FAM81A NEGR1 GRIA1 DGKB ANKS1B CTNNAL1 CCDC112 PTCHD1 CPNE5 PSD NKAIN2 AGAP2 IGDCC4 KCNQ4 GAD1 CELF4 TPM1 CHL1 RGMA SLC6A1 KCNIP2 MAP2 FAT1 CDH6 SMYD3 PDZRN3 ADAMTSL1 SMAD3 SLC6A7 MAN1A1 IQSEC1 KCNB1 NTNG1 ZDHHC14 GRIN2B GABRG2 ANK1 ABR GBX1 BAIAP3 STX1A DLG2 ADARB2 PTPRD SCN3A CACNA1E SH3PXD2B ZBTB20 SPOCK1 OTOF BRINP2 CHD5 CTNND2 LIMCH1 CPEB2 FBN2 B3GAT1 TBC1D1 PACRG PLEKHA7 GRB14 GRIK3 GRIP1 KCND3 SLC6A5 PLCB1 TRO GULP1 FMNL2 GPR158 MMP16 FRMPD1 UNC5D FRZB ALCAM MEIS2 KCNQ5 LRRK2 PAMR1 MPDZ GPR149 MYO1D GABRG3 CMKLR1 ABLIM3 RGS7 RNF112 HS3ST5 PARP8 GSN GARNL3 CDH8 NEFH INPP4B GAD2 PTPN13 FSTL4 MAST4 NLGN1 PLEKHA5 WSCD2 IQSEC3 PLPPR1 FAT4 GRIK2 KCTD8 CDHR1 PAPPA SGCZ PRKG2 TRPC5 DSCAML1 PPFIBP2 SLIT1 GALNT14 ZNF804B PENK PRKCQ KCND2 B3GALT1 SCG3 GPC5 GADL1 RORA SDK1 P4HA3 CPLX2 PTPRK MME TRPS1 FSTL5 TMEM132D CDON EDIL3 ACOT11 SALL3 PLCH2 CDH22 CADPS2 SOX5 HAP1 RELN SGSM2 TMEFF2 SPARCL1 TMEM255A PHIP LRFN5 SEMA6D RGS9 NTM PCDH9 LUZP2 THSD7A COL11A1 RIMS1 NDST3 LRRC3B RGS6 SKAP1 NRN1 RERG COL27A1 TNR TMCC3 GABRA5 LIN7A SCN1A RRAGB BCL11A CHRM3 HS6ST3 PPP2R2B SYT6 HEPACAM CA10 AHCYL2 PLCXD3 LRRC4 SORBS2 GNAS DPYD PDZRN4 CSRNP3 TRPC7 MPPED1 KIF26B TSPAN18 MICAL3 ARPP21 ATP2B4 SNCA KCNC2 LMO3 CUX2 OXR1 CACNA2D3 CTDSPL PAX2 PIP5K1B ELMOD1 MGAT4C P3H2 ST6GALNAC5 HTRA1 KCNT2 EPHB2 SLC16A2 PCDH7 SEMA5B BMP6 CAMK1D KIRREL1 DENND1B MAP3K5 GRIN2A GRM8 EPB41L4B NRG3 SV2B CGNL1 NCAM1 DPP10 EFNB2 AKAP6 TMEM108 RAP1GAP2 INPP5A FGFR1 MGAT5B ELMO1 GRIN2D SCN3B GRIA3 CACNG3 NXN SH3KBP1
